Paper: PMC7851528
Source: Rummagene, which extracts columns of genes from supplementary tables. Genes are given as human symbols even where the study used another organism, and not in the table's order.

Column: OR-28-273.nxml--Gene
Caption: Interrogation of the CCLE database (Fig. 5C, Table 1) and GSE12777 database (Fig. 5D, **Table 2**)  p Values of Pearson Statistics (GSE12777 Database)FZD2WNT5BWNT5AWNT3IL6TGFB1SMAD3YAP1
Genes (8): FZD2, IL6, SMAD3, TGFB1, WNT3, WNT5A, WNT5B, YAP1
